Paper: PMC13691381
Gene lists read by software from the paper's tables and supplementary files (Rummagene). Names were converted to human gene symbols, whatever the organism studied; row order is not kept.

Column: CBDV-23-e71871-s001.docx-1-Non-retained_components
Genes (5): F11 F3 F5 F7 F9

Column: CBDV-23-e71871-s001.docx-1-Retained_components
Genes (5): ATP5PF F10 F12 F2 F8
